Paper: PMC8401190 (part 3 of 3)
Gene lists read by software from the paper's tables and supplementary files (Rummagene). Names were converted to human gene symbols, whatever the organism studied; row order is not kept.

Column: 12943_2021_1405_MOESM1_ESM.xlsx-ec-gene
Caption: For intuitive data browsing and visualization we built an R shiny [3**1**]  Additional file 1
Genes (339): EGFR, NHEJ1, TINF2, BAZ1A, POLE3, CBX8, NABP1, TEN1, VHL, ATF2, MVP, NCAPD3, CCNO, RAD23B, POLR2K, UBE2N, ING3, ACTR5, CCNH, CCND2, UNG, TOP3A, CCND1, TERF1, UBE2V2, TP73, BRAT1, INO80B, DNMT1, NSMCE4A, MAPK1, FH, BRCA2, CDC25A, RTEL1, CLK2, PARP10, TERF2, TRIM33, DDX11, PARP2, GTF2H4, MUS81, ORC4, SMARCE1, FAH, TCP1, COPS5, ERCC1, DCLRE1B, DHX9, SMARCA2, PDS5A, YAP1, WRN, DAXX, TIPRL, AUNIP, APEX2, TYMS, PIAS4, TOP3B, BRCA1, TOP2A, POLR2I, DDX1, EME1, BAZ1B, PHF11, POLE, DDIAS, REV1, TRIP13, TIPIN, ZNF451, FAN1, LIG4, CLSPN, APC, CHRAC1, GAR1, RBX1, GTF2H2, PPP6R1, ABL1, KAT5, CENPS, ALKBH1, CHD8, SMARCC1, MBD4, COPS6, RFC3, ANKRD44, SFR1, WDR48, UBE2T, NCAPH2, PIAS1, TERF2IP, MAPK14, ERCC3, CRY1, DYNLL1, REV3L, TELO2, DKC1, H2AZ1, NSD1, UBE2I, USP1, PPP4R1, RNF4, LIG3, PIF1, NTHL1, ACD, MDM2, FANCA, BLM, YBX1, POLD2, TDP2, NIPBL, PER1, CDK2, DICER1, NEIL1, CCND3, ARID1B, ENDOV, KDM4C, WRAP53, POLG, AKT1, DNTT, TNKS, ERBB2, RAD51C, FANCM, KAT2A, POLB, PHRF1, ERCC8, RDM1, PNKP, VCP, STAG1, MCRS1, SMARCD1, SON, XRCC5, RAD17, PBRM1, CHAMP1, BUB1, HMGB2, HELQ, TDG, TADA3, ACTR8, MSH4, PPP4C, CIB1, COPS3, COPS2, MCM8, GADD45G, PALB2, SUMO1, MGMT, POLG2, CHEK1, UBC, GTF2H5, MMS19, HFM1, GTF2H1, MLH3, CDCA5, CDK4, BCAS2, NSMCE2, POLD4, PCNA, TP53BP1, STAG2, EHMT2, UBD, SMARCB1, EME2, DDX10, DDB1, PARP3, ARID1A, EXO1, UVRAG, NPM1, FANCF, RFC1, KAT6A, POT1, CDK7, BTG2, POLR2H, MEN1, GADD45A, TRIM28, RAD51D, LIG1, COPS7A, NHP2, TEP1, RAD54L, CCNB3, DCLRE1C, CCNE1, STK11, CDC25B, HDAC10, ANKRD28, UBE2V1, CTC1, ERCC4, INO80D, OGG1, TET2, PRMT6, MCM7, ANKRD52, RMI1, NCAPG, HDAC2, RAD1, KDM5A, ELP3, ING1, ORC6, CNOT7, SMARCAL1, SMUG1, ASF1A, MAD2L2, SMC4, PPP6C, FEN1, TREX1, SLX1A, ATRX, TGFBR1, HMGB1, SPRTN, ATXN3, IGHMBP2, SETX, HINFP, HUS1, PPP6R3, TIPARP, BAP1, MSH3, ZSWIM7, PPP4R2, CSNK1D, PELO, SWI5, DMC1, DBF4, CCAR2, UBE2B, SMC6, XRCC1, MASTL, PPP6R2, RNF168, ASF1B, RAD50, BRCC3, FANCI, CHD1, KDM2A, UBB, POLE4, ARID2, LMNA, PIAS3, SMC1B, CCNC, TNP1, CUL4A, PHF3, MCL1, CDKN2D, FANCG, POLR2C, TOP1, TP53, MUTYH, BRIP1, ERCC5, AMN1, PER2, FANCL, XPA, BARD1, SUMO2, MCM2, STK24, PDS5B, SMARCA4, SMARCA5, CDC5L, MNAT1, NABP2, TICRR, ATRIP, XRCC2, FANCD2, SLX4, POLL, RPAIN, HUS1B, INO80E, ELP2, EIF1AD, TCEA1, XRCC4, POLR2E, RFC4, MDM4, MYBBP1A, NFATC2IP, H2AX, PMS1, PAXIP1, COPS4, CETN2, COPS7B, RNF8

Column: 12943_2021_1405_MOESM1_ESM.xlsx-ec-c
Caption: For intuitive data browsing and visualization we built an R shiny [3**1**]  Additional file 1
Genes (498): DNTT, AKT1, UBE2V2, GTF2H2, SMC1B, TCEA1, INO80C, MSH2, BAP1, SMARCC1, CHD1, DDIAS, STAG2, CHRAC1, RASSF7, NPM1, EIF2A, KDM5A, GPS1, PLK1, RRM1, PIAS2, CUL3, CUL5, POLK, BRAT1, MDM4, UBA2, RPA2, TP73, ING1, SON, RPA4, POT1, HFM1, RAD52, XRCC1, ANKRD28, PPP6C, DYNLL1, RAD1, REV1, ERCC6, TIPIN, PARP1, DMC1, MBD4, MDM2, BRD7, TELO2, USP48, POLD1, CSNK1E, NCAPG2, CCNO, FH, ELP3, ARID1B, BAZ1B, DDB2, ARID2, CDC6, LIG1, NSD1, POLR2E, SMARCA4, RAD51B, STK11, CLK2, SIRT1, RNF8, RBX1, TONSL, CCNH, MYBBP1A, NSMCE4A, FHIT, TNKS, RAD54B, ALKBH2, FANCF, PELO, ATRIP, APEX2, POLG2, SUMO3, MMS19, UPF1, RECQL5, CCNB1, GINS1, DAXX, NHP2, POLA2, SLX1B, RDM1, MSH3, APC, RRM2, SUMO2, PARG, XAB2, POLG, DICER1, GADD45G, RECQL4, LMNA, MAD2L2, RAD23A, MCM8, RAD17, NBN, RNF168, RUVBL1, PIF1, WRN, ATF2, RIF1, CBX8, EXO1, MCM2, INO80B, ALKBH1, POLD2, GTF2F2, CCND1, SMG6, ACTR8, CDKN1A, NSMCE1, PPP4C, POLR2C, UBE2NL, CNOT7, DCLRE1C, RPS27L, ANKRD52, ING3, ACTR5, UHRF1, PARP3, DDX1, CUL4A, WWOX, CDK7, ACTL6A, POLH, TDG, CDC25A, TP53BP1, TIMELESS, MUTYH, ERBB2, POLE3, YAP1, FAN1, CDK4, CDC25B, TRIP13, WDR48, TET2, H2AZ1, POLE, CHEK2, NCAPD2, TGFBR1, POLR2H, DHX9, EGFR, FANCD2, UBB, UVRAG, MCL1, POLL, SMUG1, IGHMBP2, MTOR, SAMHD1, TOP3A, TEN1, ABL1, KAT6A, BUB1, PDS5B, GAR1, RPA3, CHAF1B, WEE1, DDX10, CCNB2, ATR, XRCC4, MVP, ERCC4, RAD9B, ERCC5, POLD4, GTF2H3, HUS1B, BRIP1, CSNK1D, VHL, MAPK1, PMS1, PPP6R2, USP1, TERF2, RFC3, BRCA1, POLR2B, TREX1, RAD50, PPP4R2, CHAMP1, PIN1, PIAS3, RAD51D, SUMO4, NHEJ1, CCNA2, TTI2, POLA1, GTF2H5, MCRS1, RFC1, TRIM33, CHAF1A, DUT, ERCC2, PARP4, SWI5, RAD18, ZNF451, SMARCAL1, CHEK1, PHF11, MPLKIP, NCAPH, NAIF1, DNA2, PRIM1, KDM2A, FANCE, ZRANB3, SMC3, UBE2A, CCND3, NEIL1, YWHAZ, FANCL, RAD21, MSH6, DKC1, UBE2I, UVSSA, SETMAR, RAD51C, TDP1, FANCC, PPP4R4, TREX2, INO80D, TOP3B, COPS2, XPC, BCAS2, NIPBL, SMARCA5, CCNA1, COPS7B, ORC4, MAPK14, PHRF1, XRCC6, SOD1, LIG4, SFR1, CRY1, RFC4, UNG, SMARCE1, POLR2D, COPS3, PPP6R3, MDC1, TERF2IP, BRCC3, POLI, TYMS, NEIL2, STK24, CDK2, KDM4C, PARPBP, STAG1, NUDT1, TNP1, HMGB2, DDX11, TOPBP1, NFATC2IP, ASF1A, ERCC3, ENDOV, RUVBL2, UBE2B, NABP2, TOP2B, NSMCE2, PIAS1, CDKN2A, BAZ1A, AUNIP, NEIL3, IP6K3, POLM, BTG2, SLX1A, ANKRD44, CETN2, KAT2A, UBD, NCAPG, VCP, ASF1B, PIAS4, ATRX, MASTL, PRKDC, NFRKB, ORC6, ORC1, MGMT, WRAP53, HDAC2, RRN3, LIG3, MCM9, TTI1, POLR2G, TTK, RBBP6, SMARCD1, UBE2V1, DDB1, MSH5, DCLRE1A, MSH4, SPIDR, SMARCA2, COPS7A, EIF1AD, PNKP, INO80E, TDP2, COPS5, EHMT2, CCNC, ARID1A, SMG1, TCP1, SMC6, RBBP8, SPRTN, HES1, ERCC8, PER2, RAD23B, PARP2, INO80, GTF2H1, EME2, FEN1, SHPRH, KAT5, POLR2L, SMC1A, XRCC3, PRMT6, CHD8, DBF4, TLK1, CDC5L, MEN1, CCNE1, POLE2, XRCC5, RFC2, APLF, MCM7, TP53, MUS81, HDAC10, CLSPN, CCNB3, DNMT1, BLM, ACD, RPAIN, PAXIP1, SUMO1, TINF2, EEPD1, CCND2, TERT, ATXN3, EYA1, NCAPH2, COPS6, UBE2T, SMARCAD1, PRKCG, TOP1, ERCC1, BARD1, ZSWIM7, GTF2H4, OGG1, RAD51, PBRM1, CDKN2D, NABP1, XPA, MLH3, FANCM, GADD45A, PPP4R1, PALB2, ATM, EYA3, HMGB1, CDCA5, UBA1, TADA3, CTC1, DCLRE1B, COPS4, CIB1, POLE4, POLR2K, SLX4, SMARCB1, FAH, HLTF, RECQL, HINFP, MNAT1, UBE2N, POLQ, TFPT, NTHL1, APTX, ODC1, H1-0, ELP2, POLR2J, PER3, POLR2I, PARP10, RMI2, RNF4, RTEL1, POLN, PMS2, RMI1, BRCA2, POLR2F, FANCG, AMN1, PCNA, TEP1, PPP6R1, YBX1, UBC, NOP10, CENPS, ALKBH3, MPG, FANCB, POLB, NCAPD3, MLH1, ESCO1, SMARCC2, CRY2, EID3, REV3L, MMS22L, RAD9A, APEX1, TIPARP, PDS5A, HELQ, COPS8, UIMC1, RRM2B, DLGAP5, TIPRL

Column: 12943_2021_1405_MOESM1_ESM.xlsx-mr-gene
Caption: For intuitive data browsing and visualization we built an R shiny [3**1**]  Additional file 1
Genes (448): SFR1, UNG, ANKRD52, UBD, H2AZ1, POLG2, RPA2, POLR2G, FH, RAD51D, UVSSA, PALB2, MCRS1, PIAS3, FAN1, CCND2, TEP1, XAB2, MSH5, INO80E, CRY2, SETMAR, DLGAP5, TINF2, RNF4, CDC5L, XRCC5, NCAPD2, BUB1, FANCC, OGG1, NABP1, MCM8, RAD17, ERBB2, WRN, NTHL1, APEX1, REV3L, MCL1, KAT2A, SPIDR, SMARCA4, NUDT1, DKC1, MYBBP1A, TET2, NHP2, CENPS, PIN1, YAP1, NSMCE2, TCEA1, EXO1, PARP1, CSNK1E, RAD51C, RAD52, RTEL1, RNF8, FANCM, PIAS2, TOP3B, XPA, ALKBH2, UBA1, HMGB1, PPP6R2, RFC4, MDC1, CCND1, SLX1A, ODC1, UBA2, PARPBP, CHAF1A, XRCC3, TP73, HINFP, POLE3, APC, UBE2V2, POLR2C, DCLRE1B, POLR2K, COPS8, ANKRD28, RAD51, CDK7, PARP4, LIG4, CDCA5, POLR2F, SMARCC1, NIPBL, DBF4, NEIL3, REV1, TDP2, TDG, MCM2, MCM7, CDC6, SETX, POLG, COPS2, POLR2B, ACTL6A, DCLRE1C, ATF2, CTC1, CHD1, TP53, UBE2T, NPM1, ORC4, ATRIP, FANCL, POT1, RAD21, SUMO3, BRCA1, CCND3, SMC5, TOPBP1, EME2, ATXN3, GPS1, DDX11, RPS27L, SUMO1, TTI1, FANCE, POLR2D, SMC6, ELP2, HUS1, RBBP6, ERCC2, PAXIP1, RAD18, TERT, MUTYH, ALKBH1, PPP6R3, PLRG1, DNTT, ERCC6, COPS3, WRAP53, MLH1, POLR2J, STAG1, POLA2, TLK1, HDAC10, POLE, H2AX, POLI, NCAPD3, SAMHD1, FANCI, ASF1B, PIAS1, FANCA, PHF11, GTF2H1, RAD50, ORC1, POLA1, WDR48, UIMC1, DYNLL1, UBB, SHPRH, TYMS, STAG2, MSH3, YWHAZ, PDS5A, RAD54L, CHEK2, EME1, POLR2H, EYA1, PIF1, CIB1, NCAPH2, AUNIP, TERF2IP, FANCD2, RAD23A, PPP4R2, INO80B, EIF2A, BLM, FANCB, SMC2, CUL4A, APTX, WWOX, IP6K3, MAPK1, PPP4C, H1-0, MUS81, CCNB3, RMI1, DHX9, ZSWIM7, UBE2B, COPS4, MSH6, TIPARP, DICER1, PPP4R4, MPLKIP, CCNH, DNMT1, BAP1, RBBP8, ERCC8, SMC3, PINX1, TP53BP1, MAD2L2, BRCC3, MBD4, FANCF, GTF2F2, PMS2, HLTF, CETN2, KAT6A, PNKP, PRMT6, DDX10, POLL, BRIP1, MSH4, VHL, RAD1, PER1, SPRTN, RPA3, CHAMP1, CRY1, INO80C, PHF3, CHRAC1, BAZ1B, BRCA2, PHRF1, NCAPH, BARD1, LIG1, SMARCB1, MCM9, TIPRL, EHMT2, POLE4, MLH3, NHEJ1, ERCC4, SLX4, XRCC1, YBX1, KDM5A, POLE2, NEIL1, MMS22L, ZRANB3, PARP10, RFC5, HELQ, TTI2, TREX1, CLK2, UBE2A, RAD9A, SUMO2, TIPIN, MDM4, UBE2I, MNAT1, POLD2, UBC, EGFR, SMC1A, NBN, SMC4, AKT1, TEN1, TOP2A, RMI2, INO80, CCNA2, NCAPG2, BAZ1A, TTK, XPC, FAH, KAT5, ALKBH3, TICRR, DMC1, GEN1, TOP1, HDAC2, XRCC4, MAPK14, USP1, NSMCE4A, STK24, SMARCC2, BTG2, ING1, ERCC5, CCAR2, MVP, RBX1, RAD23B, CUL3, USP48, DUT, INO80D, ACTR5, PPP4R1, PPP6R1, LIG3, KDM4C, POLQ, PMS1, RPA1, HES1, TNKS, TOP2B, TGFBR1, GTF2H4, ELP3, GAR1, NOP10, CSNK1D, CDKN1A, NAIF1, ARID1B, CCNB2, ZNF451, PBRM1, ATRX, MSH2, RFC3, MPG, CCNO, RFC2, APLF, SWI5, CCNC, DDB2, IGHMBP2, TOP3A, RUVBL2, HFM1, APEX2, RAD9B, TERF1, DDIAS, TELO2, ING3, PELO, FANCG, CLSPN, POLH, PRKCG, NFRKB, POLB, RECQL, TRIM33, BRD7, DAXX, ATM, MDM2, UVRAG, CNOT7, TFPT, STK11, RFC1, CCNE1, CBX8, XRCC2, TERF2, GTF2H5, PIAS4, ERCC1, SMUG1, POLD4, CDC25A, COPS7A, CDK4, TIMELESS, SMARCA2, CCNB1, ATR, SMG1, ACD, DDX1, GADD45G, NFATC2IP, HUS1B, RPA4, PDS5B, POLR2E, FHIT, RASSF7, TADA3, EYA3, NEIL2, TREX2, BRAT1, PCNA, UBE2N, ARID1A, CDK2, PPP6C, CHAF1B, ARID2, BCAS2, ASF1A, RIF1, RECQL5, UPF1, MMS19, CCNA1, PARP3, POLK, SMARCE1, NSMCE1, RDM1, RNF168, RAD51B, ERCC3, GTF2H2, PER2, SMARCD1, CDKN2D, POLM, RFWD3, GTF2H3

Column: 12943_2021_1405_MOESM1_ESM.xlsx-mr-c
Caption: For intuitive data browsing and visualization we built an R shiny [3**1**]  Additional file 1
Genes (439): PARP4, ANKRD28, SMG1, BUB1, UBE2V2, TTK, BAP1, RAD50, RMI1, XRCC5, RAD51D, RFC4, PDS5B, XPA, CLSPN, WWOX, PER3, INO80C, MYBBP1A, DNA2, BAZ1A, SFR1, REV1, POLE, PIF1, VHL, INO80, POLK, PLRG1, TCEA1, SMUG1, TYMS, UBE2V1, STK24, EME1, RTEL1, PPP6R3, PMS1, GTF2H5, FANCM, TOP3A, RAD51B, CCNH, PNKP, POLA1, MCRS1, GTF2H3, ABRAXAS1, POT1, STAG2, XRCC6, LIG4, RAD54B, NCAPG, STK11, PMS2, CCND1, CSNK1D, RAD9B, WRAP53, TDP2, MCM9, COPS2, CHD1, CCND3, ERCC1, TTI1, ESCO1, KAT6A, MTOR, RBX1, ASF1B, RECQL5, PIN1, POLD4, CHAF1A, UNG, CUL4A, CIB1, CHAMP1, MCM2, MDM4, SMARCB1, PRKCG, NSMCE4A, POLI, CCNE1, POLR2H, BLM, TIPRL, DCLRE1A, SMARCA2, POLM, RAD17, PHF11, POLR2D, COPS3, FANCL, SMC1B, NBN, RPAIN, CHAF1B, ATR, UBE2N, NEIL3, DHX9, CTC1, H2AZ1, TADA3, CHEK1, RECQL4, POLR2A, RRM2B, PDS5A, MDC1, NFRKB, FANCB, PPP6R1, MMS22L, APC, ACTL6A, XAB2, DKC1, EEPD1, NHP2, UBE2I, EHMT2, AMN1, WEE1, CRY1, MLH1, ASF1A, CCND2, POLR2C, RASSF7, GPS1, MVP, SETX, SMARCAL1, TRIP13, MPG, PER1, NEIL1, HDAC10, TIPARP, UIMC1, TLK1, HES1, FANCF, PARP2, PARPBP, POLD1, UBA2, TET2, PRMT6, CSNK1E, NCAPD3, FAAP100, SHPRH, NTHL1, NSD1, PIAS3, EIF2A, TIMELESS, EIF1AD, BTG2, RUVBL1, RBBP6, NOP10, HINFP, COPS7A, TDG, NHEJ1, APEX1, RBBP8, APTX, POLR2F, DCLRE1C, POLD3, SMG6, INO80D, INO80E, XRCC4, TERF2IP, DDB2, ELOA, NCAPD2, ERBB2, PINX1, ORC6, KDM4C, GTF2H1, CDKN2A, POLQ, MSH5, NCAPG2, POLE2, RNF168, PBRM1, PLK1, ABL1, COPS6, HELQ, RIF1, RAD1, TICRR, PPP4R1, POLD2, NPM1, CUL5, MUS81, PIAS4, ALKBH2, PIAS1, POLH, CDC25A, BRCA1, RAD18, PPP6C, NCAPH, KAT2A, UVRAG, PARG, WRN, SMARCC1, DNMT1, SPO11, DBF4, CHEK2, TOPBP1, ERCC4, TREX1, PARP3, SMARCAD1, MASTL, CDC6, TRIM33, PARP1, FEN1, ARID1B, LIG1, UBE2T, ORC1, XRCC1, RRN3, ARID1A, SON, HLTF, ANKRD52, RAD9A, EYA1, PPP4R4, ENDOV, PRPF19, GINS1, PPP4R2, PPP6R2, UPF1, BAZ1B, HMGB2, UBB, SMC5, PPP4C, ING3, MLH3, MDM2, RFC3, HMGB1, PPP4R3B, ERCC8, MAD2L2, TTI2, ELP2, BRD7, ERCC3, RFC2, MAPK14, DCLRE1B, NAIF1, POLL, TERF2, YWHAZ, ODC1, TGFBR1, WDR48, PHF3, HDAC2, RRM1, SUMO3, CDKN1A, TOP2B, SMC1A, ANKRD44, EXO1, CCNA1, GADD45A, ELP1, XRCC3, DYNLL1, FANCC, MPLKIP, NSMCE2, DAXX, RFWD3, PRIM1, XPC, RAD23A, COPS8, TRIM28, CCNA2, FANCA, ACTR8, TP53BP1, TCP1, SOD1, MMS19, OGG1, ORC4, SMC3, MSH3, MGMT, ERCC5, MUTYH, DLGAP5, FAH, SLX4, DDX11, TNKS, MSH4, ZNF451, MSH2, ATRX, KDM2A, CCNC, RAD54L, PAXIP1, FAN1, KAT5, SMC4, CDCA5, SMARCE1, RDM1, GEN1, GAR1, CCNB2, TERT, NSMCE1, YAP1, CCNB3, SETMAR, ARID2, TOP3B, CDK2, KMT5C, TOP1, AKT1, CCNO, SMARCA4, TOP2A, PELO, RUVBL2, RAD21, SAMHD1, SIRT1, APLF, TP73, COPS5, PRKDC, FHIT, SMC6, RNF4, HFM1, DDX1, RFC1, GTF2H2, DMC1, MAPK1, ATM, SPRTN, UBD, LIG3, POLG2, NIPBL, POLR2B, MSH6, APEX2, CDKN2D, ATXN3, CCNB1, COPS4, RFC5, ATP23, STAG1, POLR2E, UVSSA, MNAT1, MCM8, MCM7, YBX1, BABAM2, DDB1, KDM5A, RPA1, CHD8, VCP, DICER1, LMNA, TONSL, BRCA2, TEP1, CDC5L, FANCE, USP48, NEIL2, CDK4, TEN1, SMARCA5, TP53, BRAT1, POLG, FBH1, ALKBH3, ERCC6, RNF8, DDX10, FH, RPA3, EYA3, IGHMBP2, EGFR, FANCI, MBD4, TDP1, ERCC2, ABRAXAS2, BARD1, RAD23B, REV3L, ACTR5

Column: 12943_2021_1405_MOESM1_ESM.xlsx-mg-gene
Caption: For intuitive data browsing and visualization we built an R shiny [3**1**]  Additional file 1
Genes (458): TYMS, TERT, POLR2B, DCLRE1B, USP48, SMARCA4, GAR1, PNKP, YAP1, POLD3, SLX1A, NCAPG, COPS6, PALB2, RTEL1, NEIL1, MTOR, PARP3, DNTT, MDM4, ING1, XPC, WEE1, CSNK1D, BAZ1A, DDB1, FANCF, MLH1, RAD1, CDKN2D, MAPK14, GADD45G, EIF1AD, TIPRL, POLR2E, UNG, LIG3, TP73, BRCC3, SMC1B, AUNIP, CENPS, FAN1, SUMO1, UBB, PMS2, POLR2K, BRD7, ELP2, CDC5L, MVP, NSD1, TP53, H1-0, INO80D, BAP1, SMC4, STK11, HDAC10, RECQL, ORC4, SUMO2, MSH3, TNKS, WRAP53, RPA4, INO80B, PIAS2, DMC1, UBE2T, UBE2N, TOP3A, POLE2, ERCC8, TRIM28, CRY1, POLR2F, ERCC6, RAD52, POLR2D, DKC1, ESCO1, ARID1B, DBF4, FANCG, UPF1, TIMELESS, UIMC1, DDX1, OGG1, PARP2, ACTR5, XAB2, ATRX, POLR2J, XRCC2, POLH, LIG4, FAH, POLE, FEN1, TTI2, ELP3, ERBB2, PPP6R1, INO80, NCAPG2, EGFR, POLN, RAD54L, SMARCAD1, NFRKB, PER2, RAD17, COPS5, ERCC5, TOP2B, TOP2A, PPP4R1, PPP4R2, PPP6C, NHP2, TEN1, HDAC2, YBX1, CCND2, SMARCE1, ZNF451, COPS8, DDIAS, SPO11, SMUG1, PER1, MPLKIP, RPA3, RAD18, TTI1, SUMO3, CLK2, ATR, CCNA2, IGHMBP2, TELO2, CHAMP1, CUL5, SMG6, PRKCG, ODC1, ARID2, ORC6, MLH3, PINX1, GTF2F2, MCM9, RECQL5, ACD, FANCM, ANKRD28, MMS19, EYA3, DDX11, APLF, BUB1, MMS22L, GPS1, EYA1, USP1, PER3, RPA2, MCM2, ACTL6A, SMC5, RPAIN, COPS2, GADD45A, MGMT, FANCI, ALKBH1, HES1, PLK1, SPRTN, RBX1, SMARCA2, XRCC4, PDS5B, TERF2IP, ING3, INO80C, CDC6, PHRF1, COPS7B, GEN1, CCND3, NCAPH, CUL3, ENDOV, ARID1A, ACTR8, WRN, BTG2, GTF2H4, CIB1, BRIP1, PARP10, TRIM33, CDK2, CLSPN, EID3, SAMHD1, PIAS1, ALKBH3, CSNK1E, HMGB2, H2AZ1, ERCC1, UBA2, REV3L, GTF2H5, PCNA, REV1, SMC6, IP6K3, KAT5, STK24, AKT1, MSH4, POLE4, SMARCB1, RFC3, HELQ, ATXN3, RRM1, RRM2B, MASTL, MUS81, CDK7, SUMO4, COPS4, CCNO, SON, NOP10, TICRR, UBE2A, FANCA, BRCA1, POT1, NCAPH2, MNAT1, MDC1, POLR2L, CCND1, PIAS4, PRMT6, SMARCC2, NHEJ1, PHF3, HMGB1, TOPBP1, CBX8, TCEA1, SIRT1, GTF2H1, DYNLL1, NSMCE2, POLK, RAD54B, DHX9, XRCC3, EHMT2, MBD4, DICER1, SMC2, NFATC2IP, RPS27L, TGFBR1, PAXIP1, SOD1, HUS1B, TREX2, CETN2, RPA1, PRPF19, POLG, SETMAR, EME1, INO80E, RFC5, TTK, GTF2H3, WWOX, MCL1, RDM1, MDM2, TIPARP, TFPT, CCNA1, APC, RFC2, NBN, RFC1, UBE2V2, DUT, COPS3, UBE2I, POLR2G, NSMCE4A, TOP3B, PIAS3, PPP4C, TDP2, DNMT1, CDKN1A, POLA1, RAD51B, PELO, STAG1, FH, RUVBL2, TADA3, MAPK1, PARP1, KAT6A, MAD2L2, RAD51D, PIN1, XRCC1, HLTF, CHD1, ERCC3, MSH6, DAXX, CHAF1A, RMI1, EME2, TONSL, BRCA2, RAD50, CDC25A, FANCE, CDCA5, DCLRE1C, ZSWIM7, ASF1A, ERCC2, NPM1, GTF2H2, NIPBL, CHEK2, ATM, POLQ, ATRIP, VCP, PIF1, POLE3, RBBP6, SLX4, COPS7A, HINFP, XRCC6, RIF1, MUTYH, TINF2, ALKBH2, MYBBP1A, RAD51C, SMARCAL1, RBBP8, POLR2I, TEP1, FANCD2, POLM, POLL, RAD23A, SMC3, CDKN2A, RNF8, RAD51, SFR1, TREX1, NEIL3, RAD9A, RNF168, CCNH, PBRM1, RFC4, NUDT1, APTX, H2AX, ANKRD52, APEX2, VHL, MSH5, EXO1, TERF2, PPP6R2, CDK4, FANCL, CNOT7, MCM8, ABL1, PHF11, CUL4A, UBD, TET2, POLD4, NTHL1, UBE2B, CCAR2, RNF4, UBE2V1, PLRG1, RASSF7, XPA, UVRAG, RUVBL1, MSH2, POLI, ORC1, SMARCC1, CCNC, RAD9B, POLA2, STAG2, PPP4R4, ATF2, DDB2, CRY2, FANCB, BCAS2, NCAPD2, TOP1, NCAPD3, POLB, PARP4, CHAF1B, CCNE1, RAD21, UBC, BRAT1, CHRAC1, TERF1, PARPBP, SMC1A, RMI2, TIPIN, SPIDR, TCP1, RRM2, NSMCE1, CCNB2, KDM4C, ASF1B, MPG, YWHAZ, TNP1, TP53BP1, GINS1, SMG1

Column: 12943_2021_1405_MOESM1_ESM.xlsx-mg-c
Caption: For intuitive data browsing and visualization we built an R shiny [3**1**]  Additional file 1
Genes (403): TTI1, MLH3, BABAM2, CCNC, NCAPD3, KMT5C, GINS1, MASTL, ELP2, PDS5A, MTOR, TOP2B, MPG, MPLKIP, ENDOV, SMC4, SMUG1, APLF, TRIM28, SWI5, POLL, ELOC, PPP4R3B, TICRR, PIF1, ARID1A, POLR2H, TP73, TREX2, PRIM1, USP1, SON, DDX10, HUS1, ABRAXAS2, POLD4, ABRAXAS1, RNF168, RNF8, TONSL, POLR2C, TIPRL, TGFBR1, EYA1, DMC1, BRAT1, CLK2, FH, NTHL1, CCNA2, EEPD1, MCM8, TRIP13, POLK, ATP23, UBD, POLM, SUMO4, CLSPN, IP6K3, RBBP6, LMNA, TEP1, CCND3, ANKRD28, HELQ, CCND1, MSH2, POLI, MCRS1, ERCC5, CCNO, TOPBP1, FANCI, PINX1, MLH1, GADD45G, RFC4, TOP2A, H2AZ1, GPS1, CDCA5, UBB, HES1, STAG2, ASF1A, VCP, POLD2, POLE2, POLG, CCND2, ERCC3, CDK7, ASF1B, SUMO3, LIG3, SUMO1, CHAF1A, SMC6, MDM2, RAD9B, BUB1, UBE2I, RAD51D, RUVBL1, SMG1, CCNB1, SFR1, MAPK1, NFRKB, ACTR8, CDKN2A, COPS5, ERCC8, INO80C, POLH, RRN3, POLR2F, PRPF19, DLGAP5, HUS1B, TIMELESS, POLN, CETN2, RIF1, EHMT2, MSH6, TYMS, NHP2, ELP1, FAAP100, FANCL, HLTF, RTEL1, SMARCC1, BRCC3, TNP1, PIN1, XRCC3, XPA, LIG1, RAD54L, TERF2IP, NABP1, CSNK1D, DNA2, COPS7A, RAD18, NIPBL, ESCO1, CHAMP1, TTI2, POLR2A, NAIF1, FANCM, PARP1, TCP1, DCLRE1C, KAT6A, TOP3A, RASSF7, ANKRD44, APTX, ARID1B, TDP1, TCEA1, DBF4, CIB1, PER2, MNAT1, FANCE, CHD8, SPO11, MBD4, FAN1, KDM4C, SMARCAD1, APC, ABL1, ODC1, NHEJ1, RAD17, BRCA2, WWOX, CUL4A, CDK4, POLR2D, TDP2, LIG4, GTF2F2, BRCA1, CNOT7, OGG1, MUTYH, APEX1, TERF1, COPS6, RAD51, EXO1, STN1, SLX4, SMC5, DNTT, POLR2G, PLK1, YWHAZ, POLR2E, PBRM1, PCNA, COPS4, DKC1, MCM2, BAP1, PER1, PMS1, NSMCE3, PER3, NCAPG, NEIL1, SMARCE1, PPP6R1, FAH, COPS2, FHIT, ZSWIM7, YBX1, ERCC4, PPP4R2, POLB, CCNB2, FANCF, NCAPH, RECQL5, RPA3, SMARCA5, UIMC1, UBE2V2, MSH4, RBBP8, MGMT, RAD50, ELOA, CDC6, FANCC, GADD45A, NEIL3, AUNIP, UBE2V1, RFC3, TP53BP1, PIAS1, GTF2H1, INO80E, FANCB, TEN1, HFM1, PPP4C, PNKP, UBC, STK11, TADA3, XRCC4, GTF2H4, DAXX, RMI2, ELP3, MDC1, EME2, MMS22L, BARD1, GAR1, DNMT1, SETMAR, NPM1, ING3, UBA2, INO80D, RAD21, XRCC5, TRIM33, RUVBL2, FBH1, TDG, PPP6R2, COPS3, ORC4, PARP3, CUL5, PMS2, MCM7, RPAIN, CDKN2D, CSNK1E, EID3, TP53, ALKBH3, SMC1B, CDC25B, SMARCA4, RRM2B, PHF3, TTK, GTF2H2, PLRG1, CTC1, CHEK1, EIF2A, ERCC6, DCLRE1B, BLM, ATRX, MAD2L2, ARID2, POLG2, DICER1, UPF1, RRM2, ALKBH2, RFWD3, PIAS4, NEIL2, PIAS3, TOP3B, BRD7, RAD1, ZNF451, HDAC10, SAMHD1, NSMCE2, ORC6, SOD1, ATR, RNF4, CDKN1A, RBX1, EYA3, RDM1, INO80, NBN, MCM9, BTG2, RAD54B, VHL, PARP2, CCNB3, CBX8, ACTR5, PPP6R3, USP48, UVRAG, RECQL4, POT1, PHF11, UNG, UBE2NL, RAD51B, UBE2B, RFC2, UVSSA, ORC1, ATM, REV3L, FANCG, CCNA1, SMARCB1, MYBBP1A, STK24, AMN1, WDR48, EIF1AD, PARPBP, POLD1, PIAS2, POLE, ACTL6A, NUDT1, KDM2A, EME1, NOP10, ERCC1, RAD23A, UBE2N, XRCC1, TERF2, ERCC2, SMARCA2, RPS27L, WEE1, KAT2A, TERT, XPC, NSMCE4A, GTF2H3, DDB2, ALKBH1, TET2, TLK1, PELO, AKT1, NABP2, GEN1, NSMCE1, SMC3

Column: 12943_2021_1405_MOESM1_ESM.xlsx-mc-gene
Caption: For intuitive data browsing and visualization we built an R shiny [3**1**]  Additional file 1
Genes (267): AUNIP, NSMCE4A, CCNE1, NEIL1, TINF2, HINFP, TOP1, KDM5A, ERCC5, CDC6, RECQL5, WRN, RAD51, CDKN1A, GTF2F2, COPS7A, DYNLL1, DNTT, RMI1, IP6K3, SPO11, MCM9, SUMO2, SMC1A, TP53BP1, ING1, PARP3, LIG3, APEX2, DHX9, RFC2, PDS5B, PALB2, NCAPH2, MUTYH, CENPS, ALKBH3, CDKN2D, DMC1, CCNH, COPS8, SMARCC1, KAT6A, RUVBL1, XRCC2, TDP2, YWHAZ, FANCA, FANCE, TERF1, WRAP53, TERT, MTOR, DCLRE1B, RMI2, ERCC1, SMC5, NHP2, POLN, PPP4R4, UBE2B, SPIDR, EME2, FANCD2, POT1, CCNB2, FAH, ATRX, ANKRD28, ORC4, TLK1, MSH6, PARP4, POLE3, MCRS1, RAD17, RAD50, CRY1, TCEA1, TONSL, BCAS2, MCM2, RPS27L, RAD23A, TREX2, NSMCE2, TICRR, RRM2B, EGFR, POLH, RAD1, ZRANB3, CCNC, ACD, PNKP, POLG, SMG1, MCM8, FANCB, H2AX, PCNA, HMGB1, AKT1, TIPARP, CUL3, UBD, BRCC3, RAD51C, BRAT1, FANCL, TERF2, RNF8, ATF2, FH, MMS22L, MYBBP1A, TOP2B, COPS7B, NUDT1, MPG, CCND3, DDX11, HMGB2, CHAMP1, ASF1A, TCP1, DCLRE1C, PHF3, NHEJ1, CDC25A, NBN, BRCA1, CSNK1D, CSNK1E, NOP10, NIPBL, SMC1B, PIAS2, INO80E, CHD8, TIPRL, SMARCE1, FANCC, NFRKB, ZNF451, VHL, BRIP1, STK11, GTF2H4, RIF1, ERCC8, DICER1, TP53, APLF, YAP1, RNF4, DDIAS, CDK7, GTF2H5, PRMT6, UBE2T, PINX1, POLL, BUB1, CRY2, APTX, RAD18, GTF2H2, NAIF1, UBE2A, TOP2A, CUL4A, STAG1, WEE1, EXO1, PBRM1, PIAS4, ERCC4, H1-0, UBE2I, NCAPG2, NFATC2IP, SETX, INO80B, INO80D, POLE4, UBC, CCAR2, TERF2IP, PER1, STK24, XRCC3, AMN1, PPP6R2, ARID1A, RNF168, BLM, ATXN3, ORC6, TRIM33, MAPK1, KAT2A, CUL5, DKC1, RPA4, TYMS, EID3, POLR2D, EME1, FANCG, SMARCC2, MVP, IGHMBP2, CDK2, SMARCAL1, NCAPD3, SMARCAD1, NCAPH, ATM, BRD7, SOD1, XRCC4, APC, SLX4, MDM2, PIAS3, SMARCA2, PIAS1, LIG4, SMARCA4, PPP4R2, MCL1, MDM4, KDM4C, HUS1B, ERCC6, ARID2, ARID1B, TGFBR1, POLQ, HLTF, CLSPN, CDK4, CCND1, CCND2, BTG2, CBX8, POLM, GEN1, TTI1, POLR2K, ASF1B, USP48, MAPK14, TELO2, USP1, EHMT2, MSH3, TIPIN, NSD1, HES1, MSH5, TFPT, BAP1, SAMHD1, MBD4, PRKCG

Column: 12943_2021_1405_MOESM1_ESM.xlsx-mc-c
Caption: For intuitive data browsing and visualization we built an R shiny [3**1**]  Additional file 1
Genes (314): RMI2, TGFBR1, TET2, RFWD3, POLG, KDM2A, ACTR5, RAD23B, SFR1, ACTL6A, TTI2, TTK, POLK, CCNE1, DCLRE1C, PIAS3, TOP3A, GPS1, PDS5A, NBN, GINS1, CHEK1, WDR48, AKT1, PINX1, RPA1, PPP4R3B, TFPT, XPA, GAR1, ERCC8, CCND1, MSH6, WWOX, FH, SMARCE1, NPM1, PIAS4, BLM, KDM4C, MDM4, HES1, COPS4, TERF2IP, KMT5C, RBX1, INO80C, CDC25B, CLK2, MEN1, LMNA, TRIM28, POLR2D, POLG2, ATP23, RPA3, FANCG, PAXIP1, VCP, SUMO4, ORC1, POLD4, VHL, KAT2A, SIRT1, TDP2, MDC1, EYA3, APTX, STK24, WRAP53, HLTF, GTF2H2, RNF8, LIG4, UBB, ELP2, PARP1, CIB1, ERCC4, ARID2, TIPRL, APLF, MLH3, UBC, PLRG1, NHP2, POLR2C, SETMAR, ELP1, TENT4A, PCNA, ORC4, ANKRD44, PELO, ASF1A, AUNIP, SMC4, XRCC6, RPAIN, UBE2B, DKC1, ALKBH1, MUTYH, RMI1, ALKBH3, EIF1AD, RNF4, MPLKIP, NTHL1, NUDT1, TDP1, RIF1, ERCC1, BARD1, TRIM33, FAAP100, RAD51B, POLM, XRCC1, APEX1, XRCC2, YWHAZ, ZSWIM7, ORC6, DBF4, RRN3, MAD2L2, BUB1, ABRAXAS2, KAT6A, CUL3, CCND2, CCND3, HUS1, CRY1, UBE2N, STAG2, CNOT7, RBBP8, ATRIP, BRCA1, ABL1, FHIT, MSH2, POLE2, FBH1, USP1, POLR2G, PALB2, COPS2, GTF2F2, DDX10, BAZ1A, ERCC5, OGG1, SPO11, UVSSA, MSH3, MNAT1, BRIP1, CCNB3, CUL4A, FANCF, SMC2, NIPBL, PRKCG, POLR2H, FANCM, FAH, POLR2E, PHF11, TEP1, TIMELESS, BRD7, TEN1, AMN1, RTEL1, TONSL, SMARCD1, PIN1, NCAPH2, IGHMBP2, APC, ERCC6, CDKN2A, TOP1, NSD1, PARPBP, RFC2, CDKN1A, SUMO1, BRAT1, HMGB2, RAD9B, FANCI, FANCD2, CCNB1, PMS1, NSMCE4A, TP53BP1, MPG, ELOA, RAD18, ODC1, TOP2B, NEIL3, GADD45G, REV3L, GTF2H1, CDCA5, POLD2, ESCO1, RAD17, POLR2B, ARID1A, TP53, EME1, HUS1B, POLR2I, CDC5L, DAXX, RECQL4, REV1, RAD51D, SOD1, GTF2H3, SMARCB1, TERT, CSNK1E, MRE11, RAD23A, POLL, ASF1B, NSMCE3, PPP4R4, ERCC2, TADA3, TELO2, EIF2A, NOP10, TCP1, MSH4, SMUG1, CDK4, UBE2NL, UNG, NEIL2, SMARCA4, MMS19, MYBBP1A, COPS3, POLB, STK11, PNKP, CDC25A, CCNB2, SUMO3, TLK1, COPS7B, RFC3, MCRS1, NCAPH, PARP3, POLE3, RAD54B, PRPF19, ENDOV, SMARCAL1, SMG1, NHEJ1, POLR2F, ACD, MCM9, PRMT6, ATR, NAIF1, PARP2, XPC, PER3, BTG2, RECQL5, CDK7, PPP6C, PPP6R2, DMC1, XRCC5, TTI1, POLR2A, SPRTN, XRCC4, MASTL, ABRAXAS1, SMC5, MCM7, POT1, TP73, GEN1, CHAF1A, PIAS2, RAD1, ERCC3, SON, CDKN2D, TOP2A, CDC6, FANCB, FANCE, SMARCC1, TOPBP1, CETN2, MAPK1, UBE2V1, TERF2
